Paper: PMC8283323
Gene lists read by software from the paper's tables and supplementary files (Rummagene). Names were converted to human gene symbols, whatever the organism studied; row order is not kept.

Column: main.nxml--Gene
Caption: the fold change relative to the HV levels. The primer sequences were listed in **Table 2**  Primer sequencesGAPDHAMVEGFAANGPTL4Tie2HIF-1αHO-1VEGFR2SODCatalaseGPxIL-6TGF-βTNF-αMCP-1
Genes (8): SOD1, HMOX1, GAPDH, IL6, ANGPTL4, VEGFA, KDR, CCL2
